Paper: PMC8963808
Source: Rummagene, which extracts columns of genes from supplementary tables. Genes are given as human symbols even where the study used another organism, and not in the table's order.

Column: Table_12.XLSX-Table-Unnamed_6; Table_12.XLSX-Table-Unnamed_31; Table_12.XLSX-Table-Unnamed_36; Table_12.XLSX-Table-Unnamed_41
Caption: similar in the eight varieties but they were much longer in size in Darmor-bzh (**Supplementary Table 12**)  Click here for additional data file
Genes (5): C3 C2 TWF1 C9 SEMA4D

Column: Table_12.XLSX-Table-Unnamed_16
Caption: similar in the eight varieties but they were much longer in size in Darmor-bzh (**Supplementary Table 12**)  Click here for additional data file
Genes (5): C3 C7 C9 SEMA4D TWF1
